Paper: PMC3894996
Source: Rummagene, which extracts columns of genes from supplementary tables. Genes are given as human symbols even where the study used another organism, and not in the table's order.

Column: pone.0085599.s004.xlsx-lncRNA_cis_target_association-cis_gene; pone.0085599.s004.xlsx-degree-proble
Caption: 420 matched lncRNA-mRNA pairs for 120 differentially expressed lncRNAs and 167 differentially expressed mRNAs (**Table S3**)  The matched lncRNA-mRNA pairs for differentially expressed lncRNAs and mRNAs.(XLSX)  Click here for additional data file
Genes (127): ABITRAM, ACSL1, ACSM2B, ACSM5, ADRA1A, ANGPTL6, ASPM, AZGP1, BEX1, BICRA, BSPH1, C19orf25, C1orf74, CARD14, CD209, CFAP97, CFHR4, CHD3, CLEC4G, CLEC4M, CPSF4, CSN3, CTNNAL1, CXADR, CYP2D6, CYP3A5, CYP3A7, CYP4A11, CYP4A22, CYP4X1, CYP4Z1, DAZAP1, DCUN1D3, DLK1, DLX5, DLX6, DNMT1, DNMT3L, DPP8, E2F6, EHD2, EIF3G, EIF4A1, ENC1, EPB41L4B, EPCAM, F13B, FAM169A, FBXL12, FDX2, FRRS1L, G0S2, GCN1, GCNT4, GLB1, GORASP2, GPATCH4, GREB1, HMGA2, HPS5, HSD11B1, HTN3, HUNK, ICAM5, IGDCC3, IGDCC4, INTS14, KBTBD13, KRTAP10-4, KRTAP10-6, KRTAP10-7, KRTAP10-8, LDHAL6A, LRRC3, MAP2K7, MAP4K4, MSH2, NKD1, NOP53, NPTX1, NSA2, NTSR2, ODAM, PDCD7, PEG3, PLA2G4C, POLR2A, PTPN3, PUM3, RAVER1, REEP6, RFX3, RHBG, RPLP0, RPS6, SAA1, SAA2, SAA4, SAT2, SCAF4, SENP3, SHBG, SHISA8, SMG5, SNX20, SP5, SPEM2, SRD5A2, STEAP4, SULT2A1, TCEAL8, TCF20, TMEM245, TMEM79, TNK1, TP53, TRIM71, TRPM8, TTC24, TTC7A, UBE2G2, UGT1A6, UGT1A8, UPB1, XDH, ZBTB41, ZNF789

Column: pone.0085599.s003.xlsx-Sheet1-GeneSymbol
Caption: were upregulated in hepatoblastoma, while 938 mRNAs were downregulated, both more than two-fold (P<0.01; **Table S2**)  Differentially expressed mRNAs in hepatoblastoma tissues. (more than two-fold; P<0.01).(XLSX)  Click here for additional data file
Genes (2334): A1BG, AACS, AADAC, AATF, ABCA6, ABCB11, ABCC11, ABCC3, ABCC9, ABHD12B, ABI2, ABITRAM, ABL2, ABLIM3, ABRAXAS1, ABTB1, ABTB2, ABTB3, ACACA, ACACB, ACADL, ACBD3, ACBD6, ACKR5, ACOX1, ACSL1, ACSL3, ACSM5, ACTG1, ACTL8, ADAM32, ADAMTS13, ADAMTS9, ADAMTSL4, ADAT2, ADCY10, ADD3, ADGRE3, ADGRG2, ADGRG7, ADGRV1, ADH1B, ADH1C, ADH5, ADHFE1, ADM, ADNP, ADORA3, ADRA1A, ADRA1B, ADSL, AEBP2, AEN, AFF3, AFG2A, AFP, AGAP1, AGAP2, AGBL2, AGBL5, AGER, AGPAT2, AGPAT5, AGPS, AGXT, AHCTF1, AJAP1, AKAP8L, AKIRIN2, AKR1C3, ALAS1, ALCAM, ALDH8A1, ALDOB, ALG1, ALG10, ALPK2, ALPK3, ALPL, AMACR, AMD1, AMDHD1, AMOT, AMY1C, ANAPC1, ANAPC7, ANG, ANGEL2, ANGPTL3, ANGPTL4, ANGPTL6, ANKRD18B, ANKRD42, ANKRD52, ANKRD65, ANO5, ANP32A, ANP32B, ANXA10, AP2B1, AP3S1, AP4M1, APBA1, APBA2, APBB1IP, APCDD1, APEX1, APOA1, APOC1, APOC2, APOC3, APOC4, APOF, APOL2, APOL3, APOL6, AQP3, AQP4, AQP6, AQR, AR, ARAP2, ARF3, ARFGEF3, ARG1, ARHGAP15, ARHGAP18, ARHGAP20, ARHGAP26, ARHGAP42, ARHGEF10L, ARHGEF11, ARHGEF2, ARHGEF26, ARHGEF39, ARID1B, ARID2, ARID3C, ARK2C, ARL17B, ARL4A, ARL4D, ARL5A, ARL6IP6, ARMC9, ARNT2, ARPP19, ARSL, ART5, ASAP1, ASB3, ASB4, ASCL2, ASL, ASPG, ASPM, ASPNAT, ASPSCR1, ASS1, ASXL2, ATAD2, ATAT1, ATF2, ATG2A, ATIC, ATN1, ATOH7, ATOH8, ATP10A, ATP13A3, ATP1A1, ATP1A2, ATP1A4, ATP1B3, ATP2B1, ATP2B2, ATP5MC2, ATP6V0A4, ATP8B2, ATP9A, ATRX, ATXN7L3B, AVPR1A, AXIN2, B3GALNT2, B3GALT1, B3GALT2, B3GNT5, B4GALT3, B4GALT6, BACH2, BAG2, BAMBI, BATF2, BAZ2B, BBOX1, BBS2, BBS5, BCAM, BCAS1, BCL11A, BCL2L10, BCL7A, BCL9, BCO2, BEND3, BEST1, BEX1, BHLHA15, BHLHA9, BICD1, BIK, BIN2, BLK, BLMH, BLNK, BLVRB, BMAL1, BMF, BMP10, BMP4, BMP7, BMPER, BMPR1A, BOD1, BOLA2B, BPTF, BRAT1, BRCA1, BRD3, BRD7, BRIX1, BRPF3, BRSK1, BRWD3, BSG, BTBD3, BTBD7, BTF3, BTF3L4, BTK, BUB3, BYSL, BZW2, C12orf75, C17orf67, C1GALT1, C1QBP, C1QTNF1, C1QTNF6, C1QTNF9, C1R, C1S, C1orf159, C1orf162, C1orf21, C1orf74, C2, C2orf68, C2orf69, C4B, C4BPA, C4BPB, C4orf36, C4orf46, C5, C5orf63, C6, C6orf132, C6orf141, C6orf163, C8A, C8B, C8G, C9, C9orf40, CA2, CA4, CACNB2, CACNB4, CACNG4, CAD, CADM1, CALCR, CALHM6, CALU, CAMK2B, CAMSAP1, CAMSAP2, CAMTA1, CAPN10, CARF, CARMIL1, CASD1, CASK, CASP2, CAT, CBFB, CBS, CBX1, CBX2, CBX3, CBX5, CBX7, CCAR1, CCDC127, CCDC148, CCDC158, CCDC171, CCDC34, CCDC40, CCDC6, CCDC66, CCDC71L, CCDC88A, CCDC88C, CCL1, CCL14, CCL21, CCL3L3, CCNA2, CCNB1, CCND1, CCND2, CCP110, CCT2, CCT3, CCT4, CCT6A, CCT7, CD14, CD160, CD164L2, CD200, CD209, CD244, CD247, CD40, CD46, CD5L, CD86, CDA, CDC123, CDC23, CDC37L1, CDC73, CDCA2, CDCA4, CDCA7, CDCA8, CDH23, CDHR5, CDK1, CDK4, CDK6, CDK7, CDKAL1, CDKN1A, CDKN1C, CDKN2C, CDO1, CDON, CELF3, CELSR2, CEMIP, CENPF, CENPH, CENPI, CENPV, CENPW, CEP250, CEP55, CEP68, CEP83, CEP89, CERS6, CES1, CES5A, CETP, CFAP57, CFD, CFHR4, CFI, CFP, CHAF1A, CHCHD10, CHEK1, CHEK2, CHERP, CHRDL1, CHRNA5, CHST10, CHST15, CHST4, CHST7, CHTOP, CILK1, CISH, CKAP2, CKAP4, CKMT1A, CLDN11, CLDN20, CLEC1B, CLEC2D, CLEC3B, CLEC4G, CLEC4M, CLEC7A, CLGN, CLHC1, CLIP2, CLIP4, CLK2, CLNS1A, CLSPN, CLTRN, CLYBL, CMC4, CMIP, CNGA1, CNN2, CNOT6, CNPY2, CNTNAP2, CNTNAP3B, COA6, COG2, COL11A2, COL25A1, COL2A1, COL9A3, COMMD10, COMMD2, COPG2, COPS7B, COQ8A, CORO2A, CORO7, COX11, COX17, COX19, COX20, CP, CPEB3, CPED1, CPLANE1, CPSF1, CPSF3, CPSF4, CPSF6, CPTP, CRADD, CRAMP1, CRCP, CREB1, CRIP3, CRIPT, CRIPTO, CRP, CRTAC1, CRYBG2, CRYBG3, CSE1L, CSNK2A1, CSRNP3, CSRP1, CSTF1, CTDSPL2, CTH, CTHRC1, CTNNAL1, CTSC, CTSD, CTSL, CTSO, CTSV, CTSZ, CUEDC1, CUX1, CWC22, CWC27, CYB5B, CYP20A1, CYP21A2, CYP26A1, CYP2A7, CYP2B6, CYP2C18, CYP2C19, CYP2C8, CYP2C9, CYP2D6, CYP4F2, CYP4F22, CYP4F8, CYP4V2, CYP4X1, CYP4Z1, CYP8B1, CYREN, DAO, DAPK1, DARS1, DCAF11, DCAF13, DCAF7, DCAKD, DCBLD2, DCDC1, DCPS, DCTN5, DDAH2, DDR1, DDX46, DENND2C, DEPDC7, DET1, DGKH, DGKK, DHTKD1, DHX33, DHX35, DHX57, DHX9, DIMT1, DIS3L2, DISC1, DKC1, DKK1, DKK2, DKK4, DLK1, DLL1, DMAC2, DMGDH, DMKN, DMRTA1, DNAAF10, DNAAF19, DNAAF5, DNAH14, DNAH17, DNAJB1, DNAJC10, DNAJC2, DNAJC9, DNASE1, DNASE1L3, DNM1L, DNM3, DNMT1, DNMT3A, DONSON, DPEP1, DPF3, DPP10, DPY19L2, DPY19L3, DPYD, DRAM1, DSCC1, DSP, DTL, DTNA, DTNB, DTX1, DTYMK, DUSP12, DUSP5, DUT, DVL2, DVL3, DYNC1I1, DYNC1I2, DYNC1LI2, DYNLL1, DYRK4, E2F1, E2F5, E2F6, EARS2, ECEL1, ECHDC2, ECM1, EDARADD, EDC3, EEF1A1, EEF1AKMT3, EEF1B2, EEF1E1, EEF1G, EEF2, EGFL8, EHMT2, EID2B, EIF2B4, EIF2D, EIF3E, EIF3F, EIF3L, EIF4A1, EIF4B, EIF4E2, EIF5B, EIPR1, ELAVL1, ELK4, EME2, EMG1, EML6, ENAH, ENC1, ENOPH1, ENPEP, ENPP3, ENTPD1, ENTPD8, ENTREP3, EP400, EPAS1, EPB41L2, EPB41L5, EPCAM, EPHA7, EPOP, ERCC2, ERCC8, ERG28, ERICH5, ERN1, ERP27, ERVMER34-1, ESF1, ESM1, ESPNL, ESR1, ESRRA, ETFDH, ETNK1, ETV1, ETV4, ETV5, EXT1, EYA1, F11, F8, F9, FAAH, FABP5, FADS1, FAHD2A, FAM110C, FAM111B, FAM120A, FAM135A, FAM149A, FAM163B, FAM169A, FAM178B, FAM185A, FAM20B, FAM217B, FAM219B, FAM222B, FAM3B, FAM3D, FAM86B1, FAM86B2, FAM9B, FANCA, FANCL, FARP1, FARSB, FASN, FAT1, FBL, FBLIM1, FBP1, FBXO30, FBXO31, FBXW5, FBXW8, FBXW9, FCAMR, FCGR3A, FCN2, FCN3, FCRL6, FDFT1, FDPS, FER, FERMT1, FETUB, FEZ1, FFAR2, FGD1, FGD4, FGF19, FGF20, FGF21, FGGY, FHOD3, FIGN, FIRRM, FKBP10, FKBP14, FKBP1B, FKBP7, FKTN, FLVCR1, FMNL2, FMO5, FNBP1L, FNDC7, FOXQ1, FRAS1, FRAT1, FREM1, FRMPD1, FRRS1L, FSAF1, FSTL4, FTCD, FTO, FUBP1, FUCA2, FUOM, FURIN, FUS, FUT8, FXR1, FXYD1, FXYD3, FZD4, FZD8, G2E3, G6PD, GAB3, GABARAPL1, GABPB1, GADD45G, GAPDH, GAREM1, GAS2L3, GAST, GATA4, GATD3, GBA3, GBP3, GBP7, GC, GCFC2, GCGR, GCH1, GCHFR, GCKR, GCNT1, GCNT4, GDA, GDF11, GDF2, GDPD1, GDPD3, GEMIN4, GFOD1, GFRA1, GGA2, GGPS1, GGT6, GHR, GIMAP4, GIMAP5, GIMAP7, GINS1, GINS2, GINS3, GINS4, GJA9, GJB6, GK, GLG1, GLIS3, GLS2, GLYAT, GLYATL1, GMNN, GMPS, GNA12, GNA14, GNAS, GNAZ, GNE, GNG4, GNMT, GNPAT, GNPTAB, GOLGA3, GORASP2, GOT1, GPANK1, GPATCH1, GPATCH2L, GPATCH4, GPC3, GPC5, GPD1L, GPD2, GPLD1, GPM6A, GPR155, GPR15LG, GPR65, GPR88, GPRASP3, GPRC5C, GPSM1, GPT, GPX7, GPX8, GRAMD1C, GREB1, GRHL1, GRHPR, GRIK2, GRK3, GSDME, GSN, GSTA2, GSTA4, GSTA5, GSTCD, GSTZ1, GTF2H2C_2, GTF2H3, GTF2H4, GTF2I, GTF2IRD1, GTF3C2, GTF3C3, GTF3C6, GUCA1B, GXYLT2, GYS2, GZMH, H1-1, H1-5, H2AC11, H2AC12, H2AC14, H2AC15, H2AC7, H2AC8, H2AZ1, H2BC12, H2BC13, H2BC14, H2BC17, H2BC18, H2BC3, H2BC5, H2BC9, H3-3A, H3-4, H3C10, H3C4, H3C7, H4C1, H4C2, H4C5, HAAO, HABP2, HABP4, HACD3, HACE1, HAL, HAND2, HAO2, HAS2, HAUS5, HAUS6, HDAC11, HDAC2, HDDC2, HDX, HEATR1, HELLS, HES6, HEY1, HGD, HGF, HGFAC, HHATL, HIF1AN, HIP1, HLA-B, HLA-C, HMGA2, HMGCR, HMGCS1, HMGCS2, HNRNPA0, HNRNPA1, HNRNPA1L2, HNRNPA2B1, HNRNPA3, HNRNPD, HNRNPDL, HNRNPLL, HNRNPR, HOMER1, HOMER2, HORMAD1, HP, HPCAL4, HPR, HPX, HRG, HS6ST1, HS6ST2, HSD11B1, HSD17B13, HSD17B6, HSD17B7, HSDL1, HSF2BP, HSP90AB1, HSPA12A, HSPA4, HSPB1, HTATIP2, HTR1D, HTRA1, HUNK, IARS1, IER2, IFITM2, IFNLR1, IFT38, IFT52, IGDCC3, IGDCC4, IGF2BP2, IGFALS, IGFBP3, IGFBP4, IGFBPL1, IGSF1, IGSF8, IKBIP, IKBKE, IL10RA, IL15RA, IL16, IL18R1, IL18RAP, IL1RAP, IL26, IL2RB, IL32, IL4R, IL6ST, ILDR1, ILF2, ILF3, IMPDH2, INAVA, INHBE, INMT, INPP1, INPP4B, INPP5F, INTS13, INTS2, INTS3, IP6K2, IPO5, IPO7, IQSEC3, IRAK1BP1, IRF8, IRS1, IRX5, ISG20L2, ISYNA1, ITGA2, ITGA6, ITGAD, ITGAV, ITIH4, ITLN1, ITM2C, JCAD, JPH4, KALRN, KANK4, KAT2B, KATNAL2, KATNBL1, KBTBD13, KCND3, KCNJ10, KCNJ16, KCNJ5, KCNJ8, KCNK1, KCNN3, KCTD10, KCTD15, KDELR1, KDM1A, KDM5A, KDM5B, KHDC4, KHDRBS1, KHSRP, KIAA1549, KIAA1586, KIAA1671, KIAA1958, KIF16B, KIF20B, KIF22, KIF26B, KIF27, KIF2A, KIF3A, KIF4A, KIF7, KIR2DS2, KITLG, KIZ, KLF15, KLF9, KLHL23, KLHL34, KLKB1, KLRB1, KLRC4, KLRD1, KLRF1, KLRK1, KMO, KNG1, KNOP1, KNTC1, KPNA2, KPNA5, KPNB1, KREMEN1, KRTAP24-1, KRTCAP2, KSR1, KYNU, L3MBTL1, LAMA4, LAMA5, LAMB1, LAMC1, LANCL1, LANCL2, LAPTM4B, LARGE2, LARS1, LBR, LCLAT1, LCN1, LCN12, LDB1, LDHD, LEF1, LENEP, LGALS7, LGALS8, LGR5, LILRA2, LILRA4, LILRA5, LILRB2, LILRB3, LILRB5, LIMD1, LIMS2, LINGO1, LIPG, LMBR1, LMNB2, LMO3, LONRF3, LOX, LOXL4, LPA, LPIN2, LRAT, LRATD1, LRIT1, LRP4, LRPPRC, LRRC1, LRRC3, LRRC37B, LRRK2, LRRN1, LSM11, LSM12, LSM14A, LSM2, LST1, LTA4H, LUC7L, LYPD6, LYPD6B, LYPLAL1, LYRM4, LYSMD1, LZTS2, MACROH2A1, MACROH2A2, MAD2L1, MAGED1, MAGED4B, MALT1, MAML1, MAML2, MAML3, MAP1B, MAP2K3, MAP4K4, MAP7, MAPRE1, MAPRE3, MAPT, MARCKS, MARCKSL1, MARCO, MASP1, MASP2, MAT1A, MATK, MATN3, MATR3, MAZ, MBL2, MBLAC2, MBTPS1, MCM2, MCM3, MCM4, MCM5, MCM6, MCM7, MCM8, MCMDC2, MCPH1, MCTP1, MDM4, MEAK7, MED12, MED20, MED28, MEP1B, MEST, METAP1, METAP2, METRNL, METTL16, METTL21A, METTL5, METTL9, MEX3B, MEX3C, MFAP2, MFF, MFGE8, MFSD6L, MGA, MGAT4A, MGAT4C, MGAT5, MGLL, MIP, MIPOL1, MISO1, MITD1, MKI67, MLIP, MLLT6, MLPH, MLST8, MMAA, MME, MMP2, MMS19, MMS22L, MMUT, MNAT1, MNS1, MOB4, MOCS1, MOGAT2, MORN4, MPC1, MPDZ, MPHOSPH6, MPV17, MPZL1, MRGBP, MRPL10, MRPL42, MRPL45, MRPL9, MRPS14, MRPS27, MRPS30, MRTFB, MS4A6A, MSANTD3-TMEFF1, MSH2, MSH5, MSI2, MSS51, MST1, MSX1, MT1A, MT1B, MT1E, MT1F, MT1G, MT1H, MT1M, MT1X, MT2A, MTHFD1, MTMR2, MTNAP1, MTR, MTX3, MUC3A, MUCL1, MXI1, MYB, MYBL2, MYCN, MYH14, MYH7B, MYL6B, MYLK, N4BP2L1, NAA15, NAA16, NAA25, NAA38, NAA40, NACA, NACA2, NACC1, NAE1, NAMPT, NANOG, NANOS1, NANP, NAP1L1, NAT1, NAT2, NAV2, NBAS, NBEA, NBEAL1, NCAPD2, NCAPG2, NCKAP1, NCOA3, NCOA5, NDFIP1, NECAB2, NECTIN1, NEFH, NEK10, NEK2, NELFA, NFAT5, NFIB, NFKBIB, NFKBIZ, NIBAN3, NIF3L1, NIFK, NIN, NINJ2, NKD1, NLGN4X, NME1, NME4, NMUR1, NNMT, NNT, NOB1, NOL10, NOMO1, NONO, NOP2, NOP53, NOP56, NOPCHAP1, NOS3, NOSTRIN, NPM1, NPNT, NPRL3, NR0B2, NR1I3, NR2C2AP, NR2F1, NR3C2, NRAP, NRBP1, NRBP2, NREP, NRG2, NRP2, NRTN, NRXN3, NSD2, NSUN6, NT5C3B, NT5DC2, NTN1, NTN4, NUCLEOLIN, NUDT21, NUDT22, NUDT4, NUDT7, NUFIP2, NUGGC, NUMBL, NUP107, NUP133, NUP155, NUP160, NUP205, NUP35, NUP58, NUP62, NUP93, NWD1, OBSL1, OGDHL, OGFOD1, OGT, OLA1, OLFML3, OLR1, OPLAH, OPTN, OR1E1, OR2B11, OR7A5, OR7G1, ORM1, ORM2, OSBPL3, OXCT1, P2RY13, P3H4, PA2G4, PABPC1, PABPC3, PABPN1, PAIP1, PAIP2B, PALB2, PALM3, PAMR1, PAPOLG, PAPPA2, PAPSS1, PARD3B, PARP1, PARP3, PARPBP, PARVG, PAX2, PBX1, PCBP2, PCCA, PCDH9, PCDHGB4, PCK1, PCK2, PCNA, PCNX4, PCSK5, PDCD2L, PDE4D, PDGFRB, PDIA5, PDLIM5, PDZRN3, PEA15, PEAK1, PEG10, PEG3, PER1, PEX11G, PFAS, PFDN4, PFKFB1, PFKM, PFN3, PGA3, PGAP1, PGAP4, PGD, PGLYRP2, PGM5, PHC1, PHF23, PHF7, PHIP, PHOSPHO2, PHYH, PHYHIPL, PI4K2B, PIEZO1, PIGC, PIGF, PIGM, PIGQ, PIGR, PIK3AP1, PIK3R2, PIM3, PIMREG, PINK1, PIP4K2B, PIP5K1B, PIPOX, PITPNM2, PKN2, PLA1A, PLAAT3, PLAC8, PLAG1, PLAGL2, PLCB1, PLCB2, PLCG1, PLCG2, PLCH1, PLCL2, PLEKHA8, PLEKHF1, PLEKHG2, PLGLB1, PLIN2, PLK1, PLK3, PLPPR1, PLSCR5, PLXNA1, PLXNC1, PM20D2, PMS1, PNMT, POGK, POGLUT2, POGZ, POLE2, POLG2, POLN, POLR1A, POLR1B, POLR1C, POLR1D, POLR2A, PON1, POTEE, POTEM, POU2AF3, PPARA, PPARGC1A, PPARGC1B, PPAT, PPFIBP2, PPHLN1, PPIA, PPIAL4A, PPIH, PPIL3, PPIL4, PPIP5K1, PPM1H, PPP1CC, PPP1R12A, PPP1R1A, PPP1R1B, PPP1R2, PPP1R3B, PPP1R9A, PRAG1, PRAMEF7, PRDM16, PRDM5, PRELID2, PREPL, PRG2, PRICKLE2, PRIM2, PRKAA2, PRKAG2, PRKCA, PRKCQ, PRKD1, PRKDC, PRMT1, PROM2, PRPF18, PRPF40A, PRPF8, PRR3, PRRC2A, PRRC2C, PRRT4, PRSS16, PRSS55, PRSS8, PRTG, PSAT1, PSD4, PSMC3IP, PSMD10, PSMD4, PSME3, PTBP1, PTBP3, PTCD3, PTCH1, PTGDR2, PTGFRN, PTMA, PTOV1, PTP4A3, PTPN14, PTPN3, PTS, PURB, PVALB, PWWP2A, PXK, PXMP2, PXYLP1, PYCR1, PYCR2, QKI, QPCT, QPCTL, QSER1, R3HDM1, RAB11FIP2, RAB23, RAB30, RAB34, RAB3GAP1, RAB3GAP2, RAB4A, RABEP2, RABIF, RACGAP1, RACK1, RAD1, RAD18, RAD51D, RAI1, RAI2, RALGAPA2, RALGDS, RALGPS2, RALY, RAMP3, RAN, RAPGEF3, RAPGEFL1, RASGEF1A, RASGEF1B, RASGRP3, RASSF10, RASSF3, RASSF8, RBBP4, RBBP9, RBM12, RBM12B, RBM15, RBM19, RBM34, RBM47, RBM4B, RBMX, RBMXL1, RBP4, RBP5, RCAN1, RCAN3, RCN2, RCOR3, RDH13, REEP6, REG3A, REG3G, RELN, RERE, RETREG1, RFC3, RFTN1, RFWD3, RFX3, RFX5, RFX7, RFXAP, RGS10, RGS4, RGS9, RHBG, RHOBTB1, RHOD, RIDA, RILP, RIMOC1, RIPK3, RIPOR2, RIT1, RMI2, RNASE2, RNF145, RNF152, RNF182, RNF185, RNF2, RNF43, RNGTT, RNPS1, ROBO1, ROCK2, ROR1, RP9, RPA1, RPAP3, RPE, RPL10, RPL10A, RPL11, RPL12, RPL13, RPL13A, RPL14, RPL15, RPL17, RPL18, RPL18A, RPL19, RPL21, RPL22L1, RPL23, RPL23A, RPL24, RPL26, RPL27, RPL28, RPL29, RPL3, RPL31, RPL32, RPL34, RPL35, RPL35A, RPL36, RPL36A, RPL36AL, RPL37, RPL37A, RPL39, RPL4, RPL41, RPL5, RPL6, RPL7, RPL7A, RPL8, RPLP0, RPLP1, RPP40, RPRD2, RPS10, RPS11, RPS12, RPS14, RPS15, RPS15A, RPS16, RPS17, RPS18, RPS19, RPS2, RPS20, RPS21, RPS23, RPS24, RPS25, RPS27, RPS27A, RPS28, RPS29, RPS3, RPS3A, RPS4X, RPS5, RPS6, RPS6KA3, RPS6KC1, RPS7, RPS8, RPS9, RPSA, RRAS2, RRP15, RRP1B, RRS1, RSL1D1, RSPO3, RTKN2, RTN3, RTP2, RUFY2, RUNDC1, RUNDC3B, RUNX2, RXRA, SAA4, SACK1D, SAE1, SAMD3, SANBR, SATB1, SCIMP, SCN1B, SCNN1A, SCP2, SDC4, SDE2, SDK1, SDS, SDSL, SEC14L2, SEC24B, SELE, SELENOO, SELP, SEMA5A, SEMA5B, SENP6, SERF1A, SERF1B, SERPINB8, SERPINE2, SERPING1, SERPINI1, SERTAD1, SETBP1, SETD4, SETDB1, SEZ6L2, SF3B3, SF3B4, SFR1, SFRP5, SGO2, SH2B1, SH2D1B, SH2D4A, SH3BP4, SH3GL3, SH3PXD2A, SH3RF1, SH3RF3, SH3YL1, SHBG, SHCBP1, SHISAL2A, SHLD1, SHMT1, SHROOM3, SIGLEC11, SIX3, SKA2, SKAP1, SKP2, SLC10A1, SLC12A6, SLC15A1, SLC16A10, SLC16A12, SLC16A3, SLC1A1, SLC1A4, SLC1A5, SLC22A1, SLC22A23, SLC22A7, SLC25A15, SLC25A18, SLC25A21, SLC25A25, SLC25A35, SLC25A36, SLC25A47, SLC25A6, SLC26A7, SLC27A5, SLC28A1, SLC29A4, SLC2A1, SLC2A11, SLC30A4, SLC30A6, SLC35B2, SLC35F5, SLC38A11, SLC38A4, SLC39A10, SLC39A6, SLC41A2, SLC43A3, SLC44A3, SLC46A3, SLC4A10, SLC51A, SLC5A10, SLC5A7, SLC5A9, SLC6A1, SLC6A11, SLC6A13, SLC6A6, SLC6A8, SLC6A9, SLC7A1, SLC7A11, SLC7A2, SLC7A6, SLC7A6OS, SLC8A1, SLC8B1, SLC9A9, SLF2, SLPI, SMAD3, SMARCA4, SMARCAD1, SMARCB1, SMARCC1, SMARCE1, SMC2, SMC4, SMG5, SMIM14, SMOX, SMPDL3A, SMYD2, SMYD3, SNAPIN, SND1, SNRPA, SNRPB, SNRPB2, SNRPD1, SNRPE, SNRPN, SNTB1, SNTG1, SNURF, SNX29, SNX5, SOBP, SOCS2, SOCS7, SORBS1, SORCS2, SORL1, SORT1, SOSTDC1, SOX4, SP5, SPATS2, SPC24, SPIC, SPIDR, SPIN4, SPINK1, SPPL3, SPRED2, SPRTN, SPRY1, SQLE, SRC, SRD5A1, SRD5A2, SRD5A3, SREK1IP1, SRGAP2, SRGAP2C, SRGAP3, SRPK1, SRSF1, SRSF12, SRSF2, SSB, SSR1, SSTR2, ST3GAL2, ST3GAL6, ST8SIA6, STAB1, STAB2, STARD3NL, STARD4, STARD5, STBD1, STEAP2, STEAP3, STEAP4, STH, STK33, STK36, STK39, STMN1, STMP1, STOM, STON2, STOX1, STRA6, STX1B, STX6, STXBP4, STXBP5, STXBP6, SUFU, SUGP1, SUGP2, SULT1C4, SULT2A1, SUMO2, SUPT16H, SUPT3H, SUSD1, SUZ12, SV2A, SVBP, SYNCRIP, SYNE1, SYNPO, SYT12, SYT7, SYT9, SYTL3, SYTL4, TAF1A, TAF6, TAF8, TAF9, TAGAP, TAMALIN, TARBP1, TARS2, TAS2R4, TAS2R46, TAT, TBC1D32, TBC1D7, TBCA, TBCK, TBL2, TBX3, TBXAS1, TCEAL8, TCERG1, TCF12, TCF4, TCF7, TCOF1, TDG, TDO2, TDP1, TDRD10, TDRKH, TEAD2, TEAD4, TECTA, TERF2, TET1, TEX22, TF, TFAP4, TFB1M, TFCP2, TFPI2, TFR2, TGFB2, THADA, THAP2, THEM4, THG1L, THOC2, THRSP, THUMPD2, TIA1, TIAL1, TIAM2, TIGD1, TIGD2, TIMELESS, TIMM22, TIMM9, TIPIN, TLCD3A, TLCD4, TLCD5, TMC7, TMCO1, TMEM101, TMEM107, TMEM131L, TMEM150A, TMEM150B, TMEM167A, TMEM168, TMEM179, TMEM181, TMEM185B, TMEM209, TMEM231, TMEM237, TMEM245, TMEM26, TMEM267, TMEM273, TMEM40, TMEM45A, TMEM50B, TMEM51, TMEM52B, TMEM64, TMEM67, TMEM69, TMEM71, TMEM79, TMEM9, TMEM97, TMEM98, TMOD1, TMPRSS6, TNFAIP2, TNFRSF19, TNFRSF1B, TNFSF10, TNFSF11, TNFSF13B, TNFSF4, TNPO1, TOMM20, TOMM6, TONSL, TOP3A, TOR4A, TOX3, TP53, TP53I3, TP53INP1, TPGS2, TPMT, TPST2, TPX2, TRANK1, TRH, TRIB2, TRIL, TRIM24, TRIM28, TRIM55, TRIM59, TRIM71, TRMT1, TRMT112, TRMT13, TRMT61B, TRO, TRPC1, TRPM8, TSC22D3, TSEN2, TSN, TSPAN3, TSPAN5, TSPYL5, TSR1, TTC13, TTC19, TTC21A, TTC23L, TTC36, TTC39C, TTK, TTLL1, TTYH3, TUBB, TUBD1, TUBG1, TULP3, TULP4, TUSC1, TVP23C-CDRT4, TXLNB, TXNDC11, TXNL1, TYMS, TYSND1, U2AF2, UBA2, UBA52, UBAP2, UBAP2L, UBE2E3, UBE2I, UBE2O, UBE2Q2, UBE2T, UBE2V1, UBE2Z, UBFD1, UBL4A, UBXN2A, UCK2, UGGT1, UGP2, UGT1A6, UGT1A8, UGT2B15, UGT2B4, UGT3A2, ULBP3, UNC119B, UNG, UPB1, UPP1, UQCC6, URB2, USB1, USHBP1, USP10, USP11, USP21, USP22, USP27X, USP34, USP37, USP5, UTP20, UTP4, UTRN, VASH2, VCAN, VEZF1, VGLL4, VILL, VIP, VIPR1, VN1R1, VNN1, VPS35, VPS45, VPS54, VPS72, VSNL1, VWA3B, VWCE, VXN, WASF3, WDCP, WDFY1, WDFY4, WDR12, WDR26, WDR27, WDR35, WDR5B, WIF1, WNT11, WNT9A, XDH, XPO5, XPOT, XRCC1, XRN2, YLPM1, YPEL2, YWHAE, YY1AP1, ZAP70, ZBED8L, ZBTB12, ZBTB26, ZBTB34, ZBTB37, ZBTB46, ZC3H11A, ZCCHC24, ZCCHC3, ZCCHC4, ZCWPW1, ZDHHC23, ZFHX3, ZFP2, ZFP30, ZFP69B, ZFP82, ZFR, ZFYVE28, ZGRF1, ZHX3, ZIK1, ZMYM3, ZNF112, ZNF121, ZNF124, ZNF14, ZNF143, ZNF197, ZNF207, ZNF226, ZNF234, ZNF239, ZNF248, ZNF253, ZNF254, ZNF260, ZNF28, ZNF280A, ZNF280B, ZNF280C, ZNF280D, ZNF282, ZNF284, ZNF285, ZNF286A, ZNF292, ZNF300, ZNF318, ZNF320, ZNF322, ZNF334, ZNF345, ZNF346, ZNF362, ZNF382, ZNF385C, ZNF391, ZNF404, ZNF419, ZNF420, ZNF425, ZNF429, ZNF430, ZNF438, ZNF451, ZNF461, ZNF485, ZNF496, ZNF503, ZNF529, ZNF544, ZNF551, ZNF567, ZNF569, ZNF581, ZNF587, ZNF594, ZNF599, ZNF605, ZNF607, ZNF608, ZNF610, ZNF618, ZNF625, ZNF646, ZNF660, ZNF667, ZNF668, ZNF669, ZNF675, ZNF678, ZNF684, ZNF695, ZNF703, ZNF704, ZNF710, ZNF711, ZNF714, ZNF727, ZNF729, ZNF736, ZNF749, ZNF761, ZNF765, ZNF777, ZNF780B, ZNF786, ZNF789, ZNF793, ZNF8, ZNF813, ZNF84, ZNF846, ZNF850, ZNF90, ZNF91, ZNF92, ZNG1E, ZNHIT6, ZNRF3, ZRANB3, ZSCAN18, ZSCAN23, ZSWIM5, ZWINT
